Gene lists read by software from the paper's tables and supplementary files (Rummagene). Names were converted to human gene symbols, whatever the organism studied; row order is not kept.

Genes (15): ALKBH1 ALYREF DNMT1 DNMT3A DNMT3B ENO1 GAPDH NOP2 NSUN2 TET1 TET2 TET3 TRDMT1 YBX1 YTHDF2
Column: ADVS-11-2309840-s001.docx-1-Gene

Paper: PMC11267267
